Paper: PMC13521007 (part 2 of 2)
Source: Rummagene, which extracts columns of genes from supplementary tables. Genes are given as human symbols even where the study used another organism, and not in the table's order.

Column: mmc4.xlsx-Table_S24-Unnamed_18
Genes (805): EEIG2, CADPS, TOMM7, SON, AGAP1, SKIC2, MPZL3, LAMP3, PI16, CAPN3, FRY, SLC12A1, VWC2L, SORCS1, MMP11, DDX51, OSBPL9, RAI1, KLF3, PCNT, DELE1, SCN4A, TTC17, CNOT4, ABHD13, KMT2C, LRATD2, MAPK8IP1, TCEANC, CUEDC2, S1PR2, CEP170, COPS2, FGF1, KATNAL1, JADE1, PAOX, COMMD1, ST8SIA5, IMPG2, NUFIP2, RUSC2, HAO1, ENPP6, FAM174B, JAG1, XPOT, POLR2I, TSPAN7, SLIT3, GPNMB, ZFHX4, ST6GALNAC2, A2M, UBXN7, RASGRF1, OGG1, EPM2A, RBM44, TMPRSS9, MBTPS2, ADAMTS9, NEXN, CREB1, EPAS1, MME, ZNF384, COG1, MTX2, ATXN10, ANXA13, ACER1, USP49, NEK5, GORASP2, PALMD, ZFYVE19, BCL2L11, ZCCHC2, LRP6, ABCA12, LRRN1, NCEH1, EFHD1, USP40, IFT56, MED26, FN3K, VLDLR, MDGA1, SORBS2, FRMPD1, UST, PARP11, UNC5D, DLG1, VWA5A, VGLL4, FOXN1, PHF5A, FAM135A, CAMSAP2, CAMK4, SDC2, SERHL2, JAKMIP2, NPEPPS, TMEM269, GSG1L, TRIO, RIPOR2, FKBP1A, AMER1, MOB3B, EXOC6, NGFR, NPY5R, PDZK1IP1, ZDHHC21, MSI1, C1QTNF8, EIF4G3, RBM17, ITGA4, VPS13D, FSD2, GPT2, SCFD1, MAP2, CCAR1, INO80D, TTC7A, C1QL2, LNPEP, SAR1B, DNLZ, UBASH3B, IL15, TEKT2, DLGAP4, ZNF711, CLEC16A, EHMT1, XIRP1, CASP10, ENTPD1, BRDT, HPRT1, MOSPD1, TRIM67, TOP1, GCN1, HSPBP1, ME3, KIF15, GNAS, NPY4R2, DDT, TMEM169, NHS, SIL1, BRD9, REV3L, SC5D, CCDC13, PLIN1, ASB9, PPIL2, SPPL2B, CRLF3, UCKL1, CNMD, ARHGAP8, CACNA2D1, TMEM42, ADCY1, TMEM141, FGF19, SELENON, SH3RF3, S1PR1, TUT4, TM9SF2, ASXL3, KDM2B, SPRED2, CHEK2, CCDC87, MRPL42, RGS22, ACTL6B, SSTR2, SUCO, GRIN2C, RNPEPL1, EBF2, DPH5, FOXD3, DISC1, MYCT1, MIGA1, ENSA, PHLPP1, TEAD1, JAM3, MKNK1, TDRD5, VEZF1, NKTR, BAK1, LIMA1, CNTNAP5, STRIP2, ATP5MG, ZNF423, DOK2, ARVCF, NCKAP5, DST, ERGIC2, MAP3K1, PAX3, ERCC3, ITGA6, DHX32, MYO1C, DCTN6, HYDIN, PRKAG2, TP73, IQSEC1, NFXL1, GLCCI1, HS3ST3A1, BICDL1, PPP1CC, NRG3, ST6GALNAC4, GATA2, HPSE, CEP89, MTFP1, PTPRA, FXYD6, LTBP1, FOXI3, CNOT1, CEP126, ZYX, TAS1R1, DDRGK1, CLCN1, SYNPO2, CCDC93, CD79B, GEMIN5, AXIN1, SET, PHB1, SLC35B1, ABHD18, EIF4G2, RNF111, VSTM2B, SNX12, TNFAIP6, CFDP1, SLC13A2, FGFBP2, MSH4, POGLUT1, MCL1, MLKL, PNPLA6, CEMIP, IL16, DBH, PALM, STK32A, MSMO1, FZD3, TFDP2, TPM1, ICE2, MAP3K3, CFAP57, ZNF292, WDFY2, TRH, COMT, LANCL1, THAP12, CFAP47, RABGEF1, IFITM10, RPS11, ACSF2, RELN, CACNB4, ACTR8, EDRF1, TNIP2, ATP6V0E1, APBA2, WNT2B, ADAM9, GNG4, PIGR, HAND2, OTOF, XRCC2, ARRDC4, MTUS1, NUAK1, EFCAB3, CPNE9, KCNK17, VAV2, CAPN10, ZDHHC18, PTPN1, HACD3, STAT3, TMX3, ASXL2, NTRK3, ACTR5, MDGA2, GPHN, RCN1, CDC14B, CCDC112, CEP350, RIPOR1, APOBEC2, SLC39A12, FLRT3, BDKRB1, C9orf72, ARB2A, TNFAIP1, PCOLCE2, GDF15, LTO1, METTL21A, HOXA9, COL6A3, ARHGEF33, ZDHHC6, SLC26A5, PPP1R42, CACNG4, TRPM1, VSIG4, PISD, STAT4, CARMIL2, TGIF2, DAPP1, AGO3, USP3, SERPINH1, HACD2, GGPS1, HTR1F, GJC2, THRB, CARD9, WDR59, CDCA7, DIMT1, DBNDD2, TNFSF10, CTCF, CCDC51, PSD, PPP1R26, NOAZFP, IFT81, IPMK, FGD5, NCAPG2, CEP85L, CFAP263, PTH1R, GALM, AIDA, PRKAA2, MYBL1, RPL6, SLC7A10, AREG, PTPN2, LONRF3, GAL, FNDC5, CCDC57, ARL6, WDR11, CDK6, SMARCD1, KCNJ6, GTF2A1L, SH3GLB2, ESRRB, NUCB2, RFX3, PTPRZ1, DYDC1, SPTBN1, CCNI2, SNX7, TMEM140, YIPF3, CHST10, MYBPC3, ATP13A5, CLSTN2, EPHA7, ARHGEF7, DUSP6, LAMA3, PPP2R3B, VGLL2, CEP295, ADGRD1, CRTAM, CCDC146, DPM2, SLC43A2, GAB3, PSMG3, CDK18, TRABD2B, RORA, FLVCR1, SETD1B, ESRRG, HMGCR, PAAF1, KLHL8, TBC1D2B, PLEKHA5, PRSS12, RPS19BP1, PHF2, PLEKHH1, HHAT, GBE1, CCN3, GGA1, YEATS2, ARHGEF38, HTR1E, GLI3, ADNP, ASCC3, ZFAND6, CRB1, EPHA1, SHPRH, USP34, ATG4C, HECTD4, ITCH, HDAC4, PHF21A, MIPEP, DRC11, NRXN3, FRYL, PHEX, PGAP4, MYH11, HID1, ANTXR2, KDM3B, TM2D1, SLC38A2, CIAO2B, KCNK10, MACROD2, PIK3C3, SLC30A4, SEC23B, CD2, TENM2, UBLCP1, EXOC3L4, ARRDC1, DONSON, ADAMTS18, ATOSA, COL1A1, RGS3, FBXW4, RCAN3, SLC1A4, ZNF185, PPP1R7, COL1A2, GPR35, GAS1, PWP1, DRC7, HTR4, KIF4A, TMEFF1, ALG6, PCLO, LRP8, PPM1F, MCMDC2, MAU2, ABCC8, PHLPP2, NARS1, RFX7, NARF, TSPO2, ANKRD42, CHRNG, GRAMD1B, API5, CREBRF, ANKIB1, DOCK3, KPNB1, PTPRF, YIPF4, GCC2, CDK1, DIPK1B, PIDD1, IFT22, TMEM114, CCDC63, LIN7A, BCO1, SRP72, SBNO2, ADAMTS17, KCNG1, IGSF10, PIK3C2B, EXOSC10, RBL2, ETHE1, KCTD15, TTLL2, IDH3G, ZAR1, PURG, NOL4L, ZIC4, PROM1, SLC6A6, LHX6, LRRC9, FANCC, COQ9, COQ2, TBX18, SACK1H, NF1, HEY2, C2CD2, CEBPZ, PGBD5, SH2B2, TET3, RGS10, GUCY2C, UBAC2, NPHP1, PGPEP1L, STK17B, PNPLA7, RMDN2, PTAFR, CPB1, UROC1, UNKL, AP4E1, ZFAND3, ATP13A4, STAT1, CENPW, SDHAF4, DHX57, GRM7, IL4I1, RUNX2, AMMECR1L, SLC5A9, SMTNL2, NPNT, EDEM3, RHBDF1, KCNQ5, SYNPO, ADAMTS1, GPR87, NFATC2, LITAF, SLC7A9, NR2C2, RPP40, UGGT1, ASCL2, BRAT1, MYLK, DPP10, LYN, SLC38A4, POLR2C, MOCOS, WWOX, RTKN2, PAPLN, PRDM12, ALCAM, BTAF1, INSYN1, SLC4A4, ZC3H11A, PSEN2, AHCYL2, ITGB8, FBXL16, ADAMTS5, DENND6A, MICOS10, MECOM, VWA3B, SH3TC2, SMKR1, HECTD2, ZBTB42, ARMC7, CAVIN4, MGLL, HELLS, NPY2R, PHF12, PRKD1, MBD5, SUSD2, RNMT, ULK2, SKI, FHIT, PRDM10, ST8SIA2, P4HA1, ZXDC, POFUT1, BMPR2, HNRNPAB, JHY, ATP8B1, ROBO2, PARD6B, KATNB1, SEC62, OTP, IPPK, LRRC34, NEUROD6, STK17A, LCP1, KANSL1L, ABCA4, KLHL14, HOXA10, TRAPPC3, ARHGEF5, IL10RA, OTUD7B, GATB, EIF1AD, TOMM5, NRP2, HVCN1, KCNMB2, GDAP1, PRKCD, SLC9A3, MICAL2, ZC3H15, CACNA2D4, FAT2, ARSI, ENOX2, MDFIC2, NSFL1C, ARPP19, XKR6, PAPPA2, IGF2, CFAP20DC, MEAK7, PDSS1, ANO6, PSMD12, STXBP4, SLC20A2, PDE7B, ABCC5, MSRA, FZD8, MYO9B, CNKSR2, ITPRID2, RMDN3, WASL, SH3BP1, RAD51C, LEPROTL1, ADAM12, MASP2, ADCY2, NUP85, XPO4, TMEM214, ANP32E, TAOK3, SALL4, COL4A4, DNAI4, CREB3L1, PA2G4, TECTA, ASAP2, SEPHS1, MAP1LC3B, PPP2CB, LINGO2, ENAH, XYLT2, CDHR1, BRD10, ZCCHC10, BAP1, PTPRS, TIMP4, ALDH1A2, PNN, DMXL2, PLXNB1, OSBPL3, ANKRD9, ENY2, ADTRP, LINGO1, SCG2, IFFO2, FGF4, COL6A1, RECQL, OIP5, PPA1, CEP162, WNT8A, ALDH2, SAP18, TP53I11, ADAR, RNASEH2C, OSGIN2, YAE1, EML1, CSTF3, MBP, WDR45B, CCNL1, GAN, ABCB9, ALG14, UNC50, FBLIM1, HOXA3, MYL10, CACNA1H, FGD6, ZBTB21, LMO4, COL25A1, FGL1, LRR1, RSAD1, ODAD4, DNM3, AFG1L, PEX11A, DACT2, SLC35A3, SRGAP3, UNC13C, KLHL22, RPH3AL, METAP1D, NUP155, ST14, FRAS1

Column: mmc4.xlsx-Table_S31-Unnamed_25
Genes (268): VPS54, DMD, XPO7, ADAMTS20, VCAN, PENK, ALKBH8, CDH23, PTPN13, SLC9D1, HIPK3, PEAK1, SLC4A4, RPL7, PXYLP1, FILIP1, MSMO1, RIMS1, SMG6, REPS1, LAMB1, CLASP2, NF1, CEP43, SEPTIN9, DTNA, USP25, WWC3, SAMD11, KAT6B, WDR3, RNF180, GLI3, RTKN2, ERP44, SMARCD3, ADCY2, MOB3B, RIMBP2, RAB4A, ACAP2, HS2ST1, DIS3L2, APBB2, UGP2, MEF2C, MEF2A, CHEK1, GATAD2A, ELF2, XPO4, AGAP1, SOS1, RBFOX2, CTSD, EPB41L3, MAP4K5, ADAMTS17, ITSN2, RBBP8, RBM24, PSMG1, SPSB4, PLS3, GADL1, DVL1, TET1, MBNL3, KIAA1217, NAA35, ZNF280D, MCC, ST3GAL1, KIAA1549, CACNA1C, TCF12, TBC1D8, EBF1, NFYB, KIF26A, AHR, MPZL1, GLIS1, ADAM10, ATP13A3, SETDB1, ZNF521, CARS2, ARHGEF4, ANK2, UBE2Q2, SYNE1, RNASEH2B, NEO1, MBNL2, COL12A1, NEURL1, ZC3H12C, NAV1, LMO7, TEAD1, MTUS1, MAP3K15, NEK6, SMC6, ANK3, ZBTB10, MAPKBP1, TLL1, ARHGEF10L, RRP15, MSRB3, PHF20, BBS9, MED12L, SORBS1, NUP188, RTN4, ARPP21, TASP1, RIF1, AGPAT5, CBFB, FAT1, COL14A1, ARID5B, GIPC2, PLPP1, ME1, FOXO1, PPFIBP1, ARVCF, FOXN3, CEP170, DAB2IP, KHDRBS3, CADM1, DENND1B, VPS13C, SEMA3B, EPB41L1, THOC2, FOXO3, PRRX1, MYO9A, TTN, SEMA5A, MGAT4A, MCTP2, ATXN2, KIAA1328, RASA2, RPL18A, FAM171A1, LRP6, NAXD, RABGAP1, CPQ, KEL, CSNK1G1, AGTPBP1, MCF2, FGF12, ATF2, CD44, CLIP1, TYMS, TRDN, ARMH3, SMC5, ZBTB1, KDM4B, GLIS3, CAMK2D, HUNK, AKAP13, EIF2S3, SMTNL2, GTPBP8, CNKSR2, RGP1, GAS2, GLCCI1, SVIL, AMBRA1, ITSN1, ITGA6, KIF13A, EIF4E, ZBTB16, AP1S2, SNTG1, CPSF6, MSI2, LMF1, FKBP5, MICAL2, CDYL, ANOS1, WDR35, CHN1, NDUFV2, MAN2A1, LRRCC1, BRAF, THOC1, RASA3, ADAMTS12, GALNT1, ZZZ3, FNDC3B, MACF1, NOX4, DENND1A, CAMSAP2, EYA4, PPP2R3B, PLCH1, MNAT1, CAP2, TBC1D31, SOBP, ZSWIM5, SEPTIN11, ZNF536, FDFT1, NEB, RNF13, TNRC6A, MAPK1, PPFIBP2, SLC8A3, SIPA1L2, PSD3, LRRFIP1, DOCK10, SUCO, CTIF, DIP2C, NEMF, ADAM12, NKD1, UPF3B, GRIP2, MYO1E, PLXNA1, SLC43A2, UBAP2, PTP4A1, LTBP1, TRAM1, CTNNAL1, UACA, EFL1, NAALADL2, FOXP1, ERI3, SAMM50, PPP1R12B, MYSM1, CDKL5, MAT1A, CDH13, KCNMA1, GALNT7, PPM1B, CDC42BPA, RALGAPA1

Column: mmc4.xlsx-Table_S32-Unnamed_27
Genes (375): DLEC1, LCORL, LRP5, FGD6, PHF6, SULF1, PFKFB2, PPM1B, SLC4A4, RREB1, PARD3, DVL1, USP25, DIS3L2, PLCH1, UTRN, PLXNA2, OXCT1, PRR5L, ARHGAP26, OSBPL8, MEF2C, PXYLP1, RALGPS2, MRAS, REPS1, SPSB4, THBS1, NEB, RBM24, CEP170B, CRPPA, KMT2C, RAPGEF2, SUCLG2, KCNMA1, AP1S2, SEPTIN11, HGF, KLHL29, JAK2, CACNA1C, BMPR1B, COL14A1, ZNF827, WWC3, MICAL3, FAT1, ATP2B2, NUFIP1, MICAL1, ATF2, LPGAT1, ZMYM3, ZMIZ1, ALK, AHRR, MAP4K5, BTAF1, ARVCF, SLC16A10, CHCHD6, RFTN1, SAMD11, SGPL1, NIBAN1, HDAC2, FCHO2, DCAF5, ST3GAL1, EYA1, PCCA, FOXO1, PTBP2, ERP44, DNLZ, PDS5B, FILIP1, CDC5L, PRR16, GLS, CSNK1E, CCDC91, BBS9, VPS13D, CDYL, FANCC, SBF2, PCSK5, CREB5, MSI2, NLGN4X, BICC1, CDH23, LAMB1, DNAJB6, LAMA2, POSTN, MAPK1, HOMER1, NEGR1, MYO1E, LATS2, PPP6R2, SLC43A2, CBFB, CEP170, PTPN3, KHDRBS3, SCML2, CLIP1, TLL1, VPS8, PPHLN1, LEKR1, RTF2, TASP1, ADAMTS20, RIMS1, CLASP2, XPO7, SEC61A2, ZCCHC7, MAN2A1, ZDHHC14, PI4KA, KIF13B, THSD7B, PPFIBP2, SRGAP2, PDS5A, CHN1, MAML2, LZTFL1, GRM8, SMARCD3, MAT1A, RCBTB1, TUBGCP5, TLK1, TTYH3, FDFT1, PTGFRN, TTN, ZNF521, PCDH11X, FBXW11, NEK5, ADAMTS19, LEMD3, PLPP1, POGZ, TLCD4, LMO7, NOX4, LRRCC1, ITSN2, ATP13A3, DENND1B, SFT2D1, SORBS1, ACAP2, MOB3B, MTMR3, MYO16, CAPG, ERC2, COL21A1, CRIM1, AFF2, RDH10, NEMF, MATN2, PHF21A, RBFOX2, ELF2, EIF2S3, UBE2J1, ANK3, ZNF618, MTUS1, KIAA1328, PRKX, ITPR1, TNFRSF19, HDAC9, TMEM63A, SPICE1, PITPNC1, MCF2, SYK, PLCL1, CEP43, TTC7B, TENM3, XKR6, GIPC2, NEK6, LITAF, ADAMTS17, ABCA1, KAT6B, KEL, AGPAT5, FARS2, SEMA5A, CAMK2D, DLGAP2, LCA5, RUNX1, GALNT10, REL, FOXN3, BFAR, DUSP16, NFKBIZ, MYO18A, GNA14, GALNT1, GLIS1, CRYBG3, KCNC2, UGP2, HUNK, PALM2AKAP2, SLC7A6, UBXN4, ADCY2, IVNS1ABP, ZNF423, ITSN1, MAP3K5, UBE3A, FGD5, PLPP3, TENT4A, RPL7, PIEZO2, APBB2, MICAL2, LTBP1, GLCCI1, DIP2C, ARID1B, ADGRA1, FGL1, NTRK3, NKD1, PCMTD1, MSMO1, SIPA1L2, MACF1, TYMS, NRG1, RBKS, SEMA5B, STXBP5, NUCKS1, ZNF608, ADAMTS6, AMOTL1, EML4, SOX6, LNPK, NFATC2, PLPPR5, GARNL3, MICALL1, DENND1A, HECW1, CALCRL, UBE3D, NRXN1, WDFY4, EPB41L3, TMEM33, RGS12, PEAK1, GRB10, PPP3CB, GAS2, EFHC2, XYLT1, PRUNE2, PLEKHG1, TACC1, CTSD, SLC9A7, PSMG1, VMP1, LMF1, SNTG1, SLF1, ZNF385D, SAMM50, MXI1, TNRC6A, ITGA6, TEAD1, SUCO, TMTC2, USP54, MVB12B, MYCBP2, TCF12, PDE4B, MCTP2, MAPKBP1, TSHZ2, COBL, CAP2, NECTIN3, VAC14, TP53INP2, PRRX1, RABGAP1, LRRFIP1, HTRA1, MSH3, SIRT1, FNDC3B, ERC1, FEZ1, ELP3, PPFIBP1, INPP5A, NCAM1, VPS13C, UGCG, SEMA3B, GPC4, NEK7, EHBP1, FBH1, PSD3, PLEKHA7, RNF13, DENND6A, ANOS1, MAMLD1, AGBL1, ATP6AP1, PARD3B, MAP4, GATAD2A, GRM7, DYSF, PIBF1, KIF26A, ADARB1, FSTL4, NAA35, SENP6, SMTNL2, ALDH1A2, LRRK2, CAMK4, MTMR8, OTUD7B, CHD7, BCL2L13, SVIL, ANO1, GTPBP10, WAPL, PLXNA1, MID1, CDK13, CEP250, SDK1, ZSWIM5, SEMA3A, PRR5, KLHL3, FBXW4

Column: mmc4.xlsx-Table_S33-Unnamed_27
Genes (270): ZZZ3, ALK, NAALADL2, SLC9D1, TIPARP, SMAP1, DNLZ, VCAN, PRUNE2, AGFG1, PDS5A, RASA3, CDH23, KIF16B, NEB, NAXD, MICAL3, JAK2, PLPPR5, THOC2, DIDO1, NEGR1, NRXN1, CDYL, DMD, POC1B, GTPBP8, PDGFD, ZBTB1, RTN4, TENM3, PWWP2A, ADAMTS6, HGF, EFL1, PDS5B, APP, NTRK3, EXOC6B, RCBTB1, BRAF, LRRK2, SMARCD3, SYK, MED12L, KREMEN1, LRIG1, PDE4B, DCAF6, KIF13B, GPD2, ATP2B2, TACC3, AHRR, UBAC2, UBAP2, REPS1, NUCKS1, CRYBG3, MAP3K5, HIVEP2, MYO16, AGTPBP1, BMPER, PHF20, OSBPL8, IVNS1ABP, SETDB1, WDFY4, CEP85L, GRIP2, THBS1, PDIA5, RAB4A, ALDH1L2, NFYB, MOB3B, FNDC3B, EYA2, ADAM12, DOCK10, SMG6, RREB1, CUL3, ZNF532, CYRIB, EEPD1, FBH1, KIAA1217, CTNNA3, HS2ST1, ANK2, ATP6AP1, TNFRSF19, ABCA1, RBKS, SVIL, RIPK2, EPB41L1, FANCC, SUCLG2, MSRB3, FNBP1L, TTN, GRM8, ADAMTS17, ZNF536, CREB5, COL12A1, USP32, PTP4A1, UTRN, CARS2, GNA14, ARHGEF4, CSNK1G1, TTC7B, NECTIN3, PARD3B, DENND1A, KMT2C, FARS2, CTIF, UACA, PCGF5, ZNF618, SRGAP2, RUNX1, UGCG, PPM1B, RTF2, POLR1A, PALM2AKAP2, AFF3, ITPR1, CALM2, RANBP9, PLXNA2, MAP4, CLIP1, EPB41L3, IDE, SENP5, SGMS2, DIP2A, PTBP2, CTNNAL1, HDAC9, WNK2, FOXP1, KLF7, EHBP1, FCHO2, LEMD3, TENT4A, NCAM1, CILK1, SOS1, POSTN, PENK, SLC8A3, RFTN1, L3MBTL3, HIPK3, MATN2, SPRED1, ADAMTS19, FGD6, CHCHD6, VDAC2, PCGF2, FSTL4, ANOS1, CEP170B, VPS54, MYO18A, PCCA, NAV3, BTBD7, RDH10, WDR3, LMO7, CBFB, ARHGAP5, FDFT1, RALY, MPZL1, HDAC2, FKBP5, UBE3D, CPQ, ARNT2, CDH13, TASP1, MSMO1, LDLRAD4, SDK1, TBC1D31, CALCRL, NCK2, SIPA1L2, TLL1, HECW1, KAT6B, LYRM9, EYA4, DYSF, ADAMTS12, STXBP5, PHF21A, DOCK4, NFATC1, SEPTIN9, CAMK2D, MEF2A, AGPAT5, SMOC2, ARID5B, SELE, SFT2D1, ERBB4, NUP188, THOC1, CADM1, ZHX3, GARNL3, R3HDM1, GALNS, CDK13, ZNF521, GALNT7, LITAF, PTPN3, GIPC2, BICC1, PTEN, WBP4, SLIT3, SMC6, VMP1, VWA8, COBL, MTPAP, MIPOL1, KLHL3, ZBTB16, UNC13B, ADGRA1, EPB41L2, MAPKAP1, MAN2A1, ATP13A3, ARB2A, ARHGAP12, SPECC1, SPICE1, NFATC2, LAMA2, SEC23B, GRM7, ARIH1, DLGAP2, PLA2G4A, ZC3H12C, SLC25A3, ATXN2, HTRA1, BRD10, MAP4K5, PCDH11X

Column: mmc5.xlsx-Table_S40-Unnamed_1
Genes (63): POU3F3, SLC44A1, COQ8A, SPATS2, TCF7L2, PLP1, B4GALT5, SORBS1, TRIM8, IGSF11, RNF223, PPP2R5D, P2RY2, KLHL31, TIAM1, RAB6A, VEGFA, SGPP2, TUBG1, PROX1, MYLK4, TMCC2, CST7, BARHL1, PITPNM2, ADTRP, PAIP1, CELF6, APOLD1, SLC2A4RG, DENND3, KLF7, PDE5A, EFCAB6, DMRTA2, SLC8A3, TRAF1, SAMD11, HDAC4, INHBB, PRDM11, SATB2, GALNTL6, GBX2, WWC1, MAF1, DMAC2L, MEA1, RALY, EHBP1, PHIP, EYA2, BBX, LMTK1, ZBTB37, CNGA3, LPP, TMPRSS12, PA2G4, KCTD5, AEBP1, ELFN2, ARHGEF17

Column: mmc5.xlsx-Table_S41-Unnamed_1
Genes (75): TMPRSS12, SLC8A3, SLC2A4RG, B4GALT5, CYRIB, PRDM11, CNGA3, PA2G4, LMTK1, TRAF1, BARHL1, KLHL31, HDAC4, SLC44A1, SGPP2, PBRM1, SORBS1, INHBB, WWC1, P2RY2, GBX2, MYLK4, DMAC2L, PPP2R5D, SPATS2, LPP, VEGFA, KLF7, RNF223, FBXO30, POU3F3, AEBP1, CELF2, FBXL17, DENND3, GALNTL6, EFCAB6, PAIP1, ELFN2, CST7, PROX1, KCTD5, DMRTA2, COQ8A, GPC3, TMCC2, EHBP1, CELF6, PDE5A, BBX, SATB2, PCDH9, PLP1, TCF7L2, TRIM8, SNAP23, PHIP, MEA1, ARHGEF17, PITPNM2, SAMD11, EYA2, ZBTB37, MAPK1, TUBG1, CGNL1, TIAM1, ADTRP, NOP58, MAF1, RALY, IGSF11, RAB6A, APOLD1, BNC2
